Paper: PMC10589725
Gene lists read by software from the paper's tables and supplementary files (Rummagene). Names were converted to human gene symbols, whatever the organism studied; row order is not kept.

Column: mmc5.xlsx-PAGE_PanUKBB_significant_result-gene; mmc5.xlsx-PAGE_PanUKBB_significant_result-gene_name
Caption: in the GWAS Catalog and therefore may be unconfirmed associations that require further investigation (**Table S4**)  Table S4. Compiled S-PrediXcan gene-trait pair discoveries, significant in PAGE and PanUKBB GWAS summary statistics with the same direction of effect
Genes (75): BUD13, RENBP, LAMTOR2, UQCC1, TMEM184B, YKT6, FLNA, VBP1, PSRC1, YJEFN3, NRBF2, SEMA4A, EMD, CAD, LPL, GSDMB, BUD23, PSMD9, DNASE1L1, GFOD2, TAGLN, C12orf43, TMC8, TMEM116, TOMM40, RPSA, LEPR, SLC5A6, GSDMA, FADS1, TMEM258, PSMD3, DOCK7, CCM2, F8, CETP, FCGR3B, TMEM187, TMLHE, MED24, BEGAIN, LCAT, ABO, IL6R, FN3K, CD300LF, AVPR2, ATRAID, PAFAH1B2, FAM50A, NRBP1, MLEC, FAM3A, DPEP3, DPEP2, FADS2, ANKDD1B, ATP8B2, FCER1A, LAT2, KANK2, POC5, MECP2, BAK1, TPM4, ZNF491, PSME3IP1, GLMP, LMNA, F8A3, KRTCAP3, CBL, TOMM40L, PCSK7, SCGB1C1
